Source: Rummagene, which extracts columns of genes from supplementary tables. Genes are given as human symbols even where the study used another organism, and not in the table's order.

Genes (1022): REEP5, MFHAS1, PSMB6, RAPGEF1, APOC1, PRDM1, GCLC, CIITA, ATP6V0A1, APBA1, PTPRO, KDM7A, GAS2L3, RPL26, ATG7, ATP5PD, PTPRC, GPR183, CLIC2, TNFRSF13C, PRKAR2A, SLC35F6, UBAC1, CEMIP2, HPCAL1, GLMP, MEF2C, P2RY12, SERF2, DNPH1, POU2F2, APBB1IP, HLA-DPA1, SLC8B1, MTHFR, PI4K2A, CABLES1, WASHC2C, LYSET, CLEC4A, ADK, CLTC, SNX9, CHCHD1, NACA, PSAP, IDH1, SNX24, HLA-DRB5, C1QC, P2RX4, TALDO1, MGAT5, COX5B, ARPC2, GAS7, BCAT1, CYRIA, COX14, IFI16, LILRB3, KIAA0930, ATP6V0B, CRYL1, RPL23, SWAP70, SLFN11, AP2S1, TMEM144, SRGAP2, GNAI2, MAML2, MYL6, C9orf72, LAMTOR2, CD68, FGD2, UQCR10, FOLR2, HERC5, IRF8, FGL2, NEDD9, FABP5, MS4A4E, NDUFA2, ZC3H12C, S100A1, DAB2, APRT, RAP2B, TFEC, ELL2, SRGAP2B, CTSC, GPX1, NUDT16, MPP1, MTMR14, SOD2, EMILIN2, PARP1, MGAT1, ARPC1B, UCP2, UBB, STX12, MPV17, ORAI3, NDUFS6, HLA-B, VPS13C, CD59, MYO5A, STX4, RANBP2, TFRC, IGSF6, CD74, CYBB, ITGAD, ARL6IP1, LAPTM5, FCGRT, MMP19, TSPAN4, IQGAP1, CPM, NDUFB8, TYROBP, DSC2, LAP3, PSME2, CAPZB, PSMC4, CD163, CAPZA2, NFE2L2, OSTF1, IFNAR1, MALT1, FPR3, CSGALNACT2, RBMS1, QKI, TPT1, TBC1D12, SRA1, PTAFR, SNX5, VPS29, DUSP1, ANXA5, NDUFV3, ATP6V1F, ST18, SLC40A1, FCGR3A, ENTPD1, SEC14L1, SERPINF1, TATDN3, DOCK2, COLGALT1, CLN8, ADAP2, SGMS1, NAMPT, TRPS1, BLNK, MRPL14, DUSP23, PEBP1, TLR1, COX4I1, RASGEF1B, ATOX1, SNX18, NDUFV2, RNASET2, CTNS, DPYD, VAT1, S100B, MILR1, LGALS3, CH25H, ADISSP, ATP5F1D, ATP5MC1, MT-ND1, ARPIN, FMN1, ARL6IP5, CD80, MIF4GD, MCL1, NDUFS8, HSPE1, NARS1, TXNRD1, NPL, CLCN5, RASSF3, BIRC7, VPS35, NCKAP5, ATP10A, RABEP1, AFF1, ATP5MC2, HLA-DRA, LRMDA, DOCK4, UST, POLR2L, SLC9A9, ASAH1, PARVB, TBC1D4, ADAM9, SFMBT2, PRDX3, UVRAG, ZNF385A, EEPD1, TNFSF12, HERPUD1, RNH1, SMDT1, HEXB, RGS10, MGST3, GUSB, SUCNR1, RNASE6, AKR1A1, SCPEP1, NLRP3, AGR2, PSMA7, KCNK6, PAK2, MANBA, NDUFS7, GPNMB, TM2D2, ITM2B, PDE4B, RPS4X, RPL27A, QPRT, MERTK, HPGDS, SIGLEC14, PELI1, MRPL40, ATP5MG, STON2, ZNF706, USP32, GIMAP4, M6PR, CTTNBP2, REV3L, SNX3, MT-ATP6, SAMD4A, ATP5ME, TLR2, OSBPL11, WWP1, MMD, SPRED1, EPB41L3, PIP4K2A, CEBPD, ERP29, CSF2RA, ME1, HADHA, BLTP3A, TBXAS1, FMNL2, CCSAP, MOB3B, MT-ND4, HIGD2A, ATF5, SLC8A1, HAVCR2, MS4A4A, PLD4, GNG2, PLA2G7, AGPAT4, EEA1, EGR2, FNIP2, LAMTOR1, MKNK1, RCBTB2, HSPA4, TMEM14C, ADAM28, RPL7A, LIMD1, TBC1D14, HLA-C, HLA-DQA2, FCGR1A, VDAC1, GM2A, CTSA, APIP, HLA-DOA, OTULINL, LRPAP1, TPM3, EPSTI1, HLA-DQB1, SLC31A2, NEU1, GLA, ATP5PF, MIOS, GGA2, H2AJ, C1QA, SPECC1, DOCK8, HINT1, MACROH2A1, OTUD1, CORO1C, PER3, TIFAB, CXCL16, TRAK1, IRAK2, CCL3, DMXL2, SIRPA, ETFB, EEIG2, RAB7B, CD180, SNX2, SRP14, FOXO1, LST1, COX7C, RIC1, C3AR1, CTSS, SEC11C, KLHL6, GNG7, COX6C, DENND1A, SAT2, PLEK, DOCK10, JDP2, STARD7, PLEKHB2, GSTK1, GLRX, PGBD5, APH1A, HCST, TMEM37, CD14, CTSL, ATP6AP2, MICAL1, MRC1, INPP5D, PDGFC, B2M, ZFP36L2, HLA-DPB1, ARHGAP4, GK, MOB1A, ZFYVE16, RPL36AL, ALCAM, STMN1, MTCH2, RPL15, LSP1, IFNGR2, SCP2, ATP6V0E1, GRN, PLAU, ANXA4, NAGA, LDLRAD4, ENOSF1, WAS, APOL4, IFI30, TNFRSF1B, HCLS1, YWHAB, CTSD, ATP6V1C1, CYSTM1, CCR1, CEACAM21, ARHGAP31, ATP5MF, PMVK, ENPP2, SOD1, SLC17A5, RPL12, SAMHD1, LITAF, RPS11, VAMP8, COX6B1, TNFSF13B, HLA-E, OTOA, RNF213, RAB7A, RAP2A, SPINT2, CACNB4, GTF3C6, CD33, DPYSL2, ANKH, HEATR3, ZSWIM6, MCUB, ARID5A, SLA, ZNF331, IDH2, CRYGD, SLC25A5, LGALS1, BID, ULK2, PABPC1, ETS2, RNF13, SLC15A3, IL13RA1, ATP5MC3, ETNK1, CPVL, ADA2, CMIP, HSPA8, LACTB, HSP90AA1, SH3BGRL3, FOXO3, BAX, ATP5F1B, HMOX1, BLVRA, CERT1, SMAP2, ATP6V1A, EVI2A, HOMER1, UNC93B1, PIK3R5, MT-CO3, TIMP2, IRF5, CIMAP1B, NPM1, ANKRD44, SFT2D2, WDR91, ARF3, RYR1, MPC1, SIGLEC1, NDUFA1, KCTD12, KYNU, NFAM1, CTSB, PMAIP1, ELMO1, C5AR1, SLC23A2, SDSL, ST3GAL1, PIK3AP1, CD4, HTR7, P2RY13, TASL, FKBP15, RPS28, KLF6, MRPL34, ARL8B, SNX10, APLP2, GNS, NINJ1, RGS2, ATG4C, RPS16, CYSLTR1, DHRS9, RAB3IL1, TUBA1B, SESN1, TCTN3, MS4A6A, SLFN12L, CD28, UBC, S100A4, CD300A, SRGAP1, SLC49A4, OAZ1, RAB32, RPS13, A2M, TMEM14B, STARD13, BLOC1S1, SNCA, LILRA6, ZEB2, MTUS1, TREM2, FTL, PLD3, TRAPPC2L, CNDP2, MAFB, CLTA, ATP2B1, ABL2, NLRP1, TMSB4X, LRRC8C, ATF3, ZNF710, KDM2B, ABCG1, CASP1, MTSS1, DDX5, HCK, DENND4C, LAMTOR4, SELENOT, MFSD1, CMKLR1, MPEG1, GPRIN3, CD63, BAG1, PGLS, SNX30, UBE2E2, UBE2L6, ARHGAP17, HSD17B14, BRK1, LYN, TBC1D22A, GRAMD4, NT5DC2, REX1BD, SPP1, FGL1, PPARD, SPI1, CPPED1, STAB1, SLC38A6, GPX4, SLAMF8, GAS6, IL1B, SCARB1, AVPI1, RPS24, NAIP, CYTIP, PCSK5, PCM1, RAB39A, MAP3K5, PTMS, HLA-DMA, CREM, TENT2, RAB20, CLEC7A, RPL21, ARL4C, MBP, DBI, PHACTR1, FKBP1A, BMP2K, FGD4, RUNX1, BTG2, NCKAP1L, PLEKHA2, SHMT1, LPAR6, PMP22, CEBPA, IQGAP2, ARPC3, IL4I1, NDUFB2, C2, ATP6V1B2, ADCY7, CREBL2, PLEKHM2, GLIPR1, FTH1, KCNK13, GADD45B, LCP1, SLC7A7, TESC, NABP1, NAAA, GPR34, PTPN18, ANKRD12, NCF4, OGFRL1, MCF2L2, MT-ND5, SLC41A2, NDFIP1, F13A1, RPS9, CACYBP, ATP6AP1, LAMP5, RAP1A, ATP1B3, LACC1, GATM, ATP13A3, SLC11A2, HLA-DQA1, WDFY4, CALM1, ATP6V1D, HRH1, TYMP, RPP25, HMGN3, NUDT5, ABHD12, SEC11A, TRPM2, FCER1G, ARHGAP18, MITF, DISC1, MAF, UQCRB, DUSP3, ACP5, FUCA1, PILRA, TRIM38, SHTN1, NR4A2, GAA, SLC43A2, CTSH, USP4, SLC1A3, SAT1, GRB2, CCDC50, AOAH, FRMD4B, RAB11A, ADI1, PARP14, NECAP2, LILRB2, METTL27, GGTA1, MGST2, HLA-DRB1, TMEM236, RNF130, IFNGR1, ANXA2, LACTB2, CD53, PLA2G15, LY86, GNPTAB, NUDT1, HNMT, ZNF267, RPS27A, DTNB, ATP1B1, NOP10, PFDN5, NCF2, IFNAR2, CD164, WASF2, SNX27, CALM2, RPS2, LAMP1, SCAF11, TMBIM6, RNF135, IFI6, TIPE2, RAB5C, RUBCN, LGALS9, LSM10, MYO1E, RTN4, RB1, NDUFS2, HIVEP1, PAK1, DYNLL1, NEK6, CHCHD7, PDXK, TNFAIP2, OSTM1, GAB2, NANS, MT-CYB, OSBPL1A, B4GALT1, CST3, VEGFB, PSMB8, RAB42, BRI3, FAM20A, ACTR2, TTYH3, UTRN, TMEM106A, DTNA, ABCC5, TBC1D9, APPL2, SLC25A3, DPP4, GRK3, DPP7, EFHD2, FAU, TPK1, ATP5F1E, NPC2, IL10RA, PCBD1, ZFHX3, LRRK1, FERMT3, AMDHD2, DENND4A, FCGR2A, KCNMA1, MDH1, C1QB, ARHGDIB, ZNF217, TMIGD3, NMRK1, AKR1B1, MT-ND3, SCNM1, CHIT1, UQCC5, ABCA1, ICAM1, ABRACL, RGL1, LMO2, EHD4, PDK4, PRKCA, DRAM2, IFI35, TPP1, RPL19, TMEM70, SPIRE1, CAMK2D, NRP2, SRGAP3, TLR4, ACER3, FOXN3, JAML, SELENOP, CREG1, MAP3K8, IGF1, MT-CO2, LILRB5, RANBP9, RPL11, PYCARD, AXL, RPS15, LY96, CSTB, EPS15, H3-3B, MARCHF1, RASSF4, CD40, AKAP6, SLC38A7, SH3BGRL, ITGB2, PLEKHO1, CFL1, GMFG, PEPD, P2RY6, NISCH, RAB31, SIPA1L1, CPQ, GFRA2, SCIMP, DIP2B, S100A11, RRAGD, PRDX1, AIF1, SLC7A8, REL, CCL13, ATP8B4, MX1, HLA-DMB, ABR, FYB1, ABI3, S100Z, RNF149, EIF3K, PARVG, TANK, CORO1A, ARRB2, SERINC5, CD83, HBEGF, PREX1, CDV3, ITPR2, RPS4Y1, CD36, SDCBP, INPP4B, ATP5PO, SDF2L1, HM13, SCAMP2, B3GNT5, CPEB4, FHIT, COMMD4, METRNL, RTN1, PLSCR1, PARP12, NDUFB5, STX7, NCEH1, GLB1, TIMM8B, RBM47, CCDC107, AP1B1, CNPY3, CEBPB, CHCHD10, SNX8, FUOM, CYFIP1, TLR7, SLC12A5, GPD2, GNA13, NPC1, SLCO2B1, DNAJC8, RPLP0, SH3PXD2B, NKG7, YBX1, KHDRBS2, ST14, UBA52, COX8A, ARPC5, PTPRE, NTAN1, IL6R, SGPL1, ETV5, GNPDA1, CYBA, WIPF1, HPS1, BLVRB, CSF1R, CD86, NRP1, ARHGAP25, RPL10, MEF2A, FABP3, DNM2, ST6GAL1, RAB10, ARHGAP26, NLN, SNX29, MAP3K1, TET3, PLXDC2, HSD17B4, PIKFYVE, CLEC10A, GIMAP1, ABCG2, LIPA, VPS26A, SNX6, EEF1B2, APOE, SYK, SGK1, SLC37A2, CTSZ, ZFP36, ATP6V0D1, LAIR1, PPT1, NAA20, COXFA4, PTPRJ, AFF3, SH3TC1, AP2A2, CMTM6, MARCKS, DNASE2, FIG4, ASGR2, COX7B, MCUR1, HRH2, ATP6V1G1, COX5A, SLC2A9, SETDB2, CCDC170, RBPJ, MS4A7, CALM3, SMIM30, HS3ST2, PSMB3, CYTH4, CCL4, SMS, MICOS10, CDKN1A, TMEM219, ANKUB1, HDAC9, FRMD4A, CD163L1, SCN9A, CCDC88A, CORO1B, LGMN, NAGK, TLR6, RIN2, LPCAT1, MT-CO1, MB21D2, RPS3A, ADGRE5, TMBIM4, HEXA, LMNA, GLUL, SH2B3, ZFP36L1
Column: 41592_2024_2172_MOESM3_ESM.xlsx-mon_mac-genes

Genes (1022): RNF130, PIM2, VDAC1, PSMD4, ATP5PF, STAT5A, CFAP210, NDUFB11, NUDCD2, VAV1, COMMD6, ZBTB16, CMIP, RPS3, FADS2, CTNNBL1, TNIK, ZFP36, MTPN, PTMA, PKN1, BTG2, SON, ACSL4, TMEM69, NSMCE1, RBM17, SERP1, LAMTOR2, TUBA4A, ZMYND8, LSM2, MFSD2B, FTH1, NIPSNAP3A, GAMT, ITGA2B, DNAJC19, BNIP3, QTMAN, SNRPF, E2F3, VPS37B, PCBP1, RPL19, STK4, COX20, CCNI, RPL24, ALDOA, ARHGEF6, HCN1, APOC1, GPX4, VAMP8, ARID5B, ATP5F1B, GGCT, GATA1, RPS23, EGR1, NIT2, HPCAL1, PHF6, HOXB4, PSME4, C12orf57, RPL34, ARMC8, PHLPP1, CUTA, ACAT2, RPS19, RPS16, METAP2, RPL28, UXT, ATP5MK, SERPINB6, MRPL45, UQCRB, MAML3, GATA2, RGS10, TESPA1, RPL8, ZRANB2, IMPDH2, IFITM1, PRDX2, ITM2A, RNASEH2B, ARL6IP4, ENY2, DNAJC6, RPS15, PRR13, CNTNAP5, PIH1D1, PLB1, MRPL16, ABRACL, RPS3A, ELOVL7, OST4, FAM216A, RSL24D1, GLUL, FUT8, EGFL7, RBMX, MYO1D, TUBB, MOB1B, NUP58, BRK1, NCKAP1L, DKC1, CPOX, POLR1F, RBBP4, FDPS, IER2, RGS18, TADA3, RPL7A, RPL26, UFC1, LAPTM5, MRPS21, RPL37, TWF2, EVA1B, RASGRP4, ARHGAP18, ACOT13, PBX1, SRSF5, B3GNT2, TOMM20, CPA3, TNFSF9, RPS21, CERS2, CMTM5, CNRIP1, NIFK, DIPK1B, MPLKIP, TBCA, TXNIP, SIGLEC10, SRP9, SUMO1, EGR3, ISG15, PAQR3, SOCS1, ZNF175, RYR3, PIN4, SPATS2, PYCARD, SMARCC2, HAX1, NONO, WT1, PIM3, IL33R, SNCA, ZNF521, EXOC6, MEIS1, CMC1, EEF2, RPS8, SERPINB1, RPL10, IFT25, METTL5, RAB11A, VAPA, MTHFD2, PCLAF, TOP1, GYPE, LRRC8B, BLVRB, RPS20, CAMK1, PLEK, NFKBID, NDUFS4, RPL37A, RASSF1, SNRPB2, SOD1, HINT1, CPPED1, NUDT1, CREM, RPLP2, SSB, TOMM7, TBPL1, MAT2A, HMGN3, TALDO1, ATP5MF, POLR2H, NASP, SARAF, COA4, ENO2, DDX50, PMAIP1, MLC1, TEC, RPL13, LDHB, CSNK2B, EIF3D, FERMT3, COX6C, EMID1, TMEM97, NAA10, SINHCAF, HMGN1, RPS18, MIDEAS, TMEM219, RPL36AL, PSMG1, TAB2, CASS4, ST3GAL5, RAB38, RPS4Y1, F2R, NUTM2E, CXCL3, PHB2, DECR1, VMP1, RPL29, RPL11, JARID2, COXFA4, EIF3M, NFE2, RPS28, SLC2A3, ATF7IP2, TRANK1, ETS2, CORO1C, OLA1, FAU, RPS29, LEPR, MED28, EIF1, MYB, SPTLC2, RPAIN, RACK1, LEPROT, PLD4, ERP29, HEPH, RPS9, TBXAS1, EIF2S2, HNRNPK, PPP1R15A, INO80C, RAC2, XRCC5, RBKS, RPL10A, GALC, NDUFS2, ATP5PB, ARPC3, TGIF2, CBFA2T3, YBX1, SLC39A3, SH3BGRL3, SH3BGRL, HSPE1, CKS2, BCOR, FXYD5, RPS6KA3, NUCKS1, ITPR1, CCT2, SLC25A6, SMYD3, ACADM, NOP53, MYL12A, EBPL, PTPN6, RPL39, BTF3, GPX1, LAPTM4B, RPL4, CCT7, PPP1CB, FCER1G, SLC24A3, ZNF385A, AK4, WAS, H2AC20, CNST, ADGRE2, LPXN, RTRAF, CNOT7, JAGN1, TMIGD2, FYB1, TCEA1, DNAJC9, SF3B6, TYMS, GSPT1, SFT2D1, COX5B, KLHL6, PSMB1, P2RX1, MTF2, RPL17, HSD17B11, CRPPA, ANP32A, TMPO, ATF4, ATP5F1E, HSP90AA1, TMEM50A, PNN, MAX, TMA7, TGFB1, PRKCB, NDUFB8, GRHPR, GNAS, COX6B1, SUZ12, CRYM, HNRNPA1, CDK6, MRPS33, MRPS15, MSN, BRD7, RPL13A, DENND4A, LYPLA1, MIF, SRP14, FREM1, LEPROTL1, MRPL21, NDUFB5, GP6, GNAI2, CITED2, VDAC3, SEPTIN6, POLR3GL, APOBEC3C, ARHGAP22, PNISR, HBQ1, CLNS1A, SNRPD1, UQCRH, ZC3H15, CYTL1, YWHAG, SLC25A37, ARL15, MICAL2, ICAM2, STK17B, NT5C3A, GADD45B, NSA2, NTRK1, ETV6, SORBS1, SNAPC1, ATP2A3, RPS24, SLC16A3, FBXO7, RIPOR3, STXBP5, CD300A, TAOK3, EIF3E, NMT2, ISYNA1, TPI1, ARHGAP4, IRAG2, DDX18, SLC25A5, RPL41, TKT, C1QBP, RPL32, GLO1, NR4A2, HIGD1A, SAMSN1, G3BP2, PTPN7, PDLIM1, NT5M, RPS4X, POLR2A, SIGLEC6, TSPAN32, BPTF, APEX1, PFN1, MDH2, S100A4, HCST, NDUFA8, PPIL3, GDF11, HNRNPA2B1, LTAP1, RPLP0, NARF, UBE2I, CSNK2A1, BIN2, REL, MAP1A, PRSS57, PCBP2, RSF1, OSBPL6, RPS11, H3-3A, STIL, CMAS, IFITM2, S100A6, RPSA, RPL3, NOL4L, ANP32B, RPL18, DRAP1, TAF1D, STARD3NL, CD84, ESD, TMEM163, BCAT1, GP9, FDFT1, MRPL57, CBX5, ARHGDIB, SLC40A1, KDM5B, SSBP1, PHF19, PSME1, EIF1AY, SMC3, HDAC1, TEX14, SMIM24, SOS1, GRK4, RPL9, MLLT3, H1-5, RPL30, ZFAND6, SEC61G, RAB33A, PSMA3, CEP57, PDCD10, GSTP1, TAGLN2, NOP58, CCT6A, ATP5MC2, TSTD1, PPP1R10, SNX5, MRPL52, KCNK17, TFRC, PFKP, PLCXD1, NUCLEOLIN, GCHFR, RAB8A, RTN3, KCNN4, PRELID2, CYCS, ST8SIA6, EIF2AK1, RAN, PAIP2, AMHR2, MLLT11, TPST2, TRMT112, MYL6B, NOL7, SYF2, COX7A2, NRIP1, HERC1, SRP72, SYAP1, UQCRQ, ATP6V0A2, LYN, RPS17, THOC7, CD33, PPP1R16B, COX8A, RSL1D1, IQGAP2, BTK, BCL2L1, PARP1, TRIM28, ATP2C1, RPL22, SEC11A, FOS, STMN1, HNRNPU, CHD4, LPAR5, NABP1, PTGS2, HLTF, RNF181, MIDN, CCNG1, EIF2S3, ARHGAP6, MEX3B, SMIM26, PSIP1, CLDN10, CFH, EEF1B2, ARMH1, RBM3, MRPS18C, CYC1, FBL, UBA52, RALY, CD47, CCT8, KGD4, FOXN2, DDIT4, HPRT1, MT-ND6, CD82, CHURC1, H1-3, SAP30, KHDRBS1, PSTPIP2, STIM1, DEK, SGK1, EIF4H, ASMTL, CTTNBP2, SOX4, LCP2, RPS6, TPRKB, PPP1R35, PAICS, SRRM2, HNRNPF, TXNL1, UBB, CCNB1IP1, LGALS9, TMSB10, AIF1, SLC18A2, TRIM58, DUSP2, DDX24, NDUFB4, CCDC200, PSMA1, VDAC2, RPS12, PFKFB4, NOB1, HCLS1, H1-0, EIF2A, PFDN4, GFI1B, PRKAR2B, KLF1, EIF4A2, EIF1B, ECHDC2, COMMD7, DNAJC7, MTSS1, CIRBP, INKA1, LSM8, MATK, DOCK5, RAB37, PMPCB, WSB1, UCP2, PRMT9, SV2A, ZNF331, EIF3F, TXK, PFDN2, SELENOK, LSM5, PRKX, EEF1A1, SLIRP, RBIS, PTGES3, ALDOC, LIF, TNFRSF14, NR4A3, OCIAD1, PPP1CC, MCRIP2, COX7C, CCT4, AKAP19, EIF3J, SATB1, TAFA2, GPSM3, HS6ST1, SNRPA, IGBP1, HSD17B12, CCND3, FHL2, GAPDH, ARL5B, SNRPD2, TMEM14B, DHCR24, TPT1, BMP2K, SLC25A3, CELF2, RUNX1, OSBPL3, DOCK2, MPL, GMFG, MTURN, CDC5L, OARD1, CDC42SE2, RPS10, RPLP1, MAN2A1, SQSTM1, CD7, NDUFA1, CD69, PNKD, PAK2, TPR, PIM1, HSPA8, CDT1, SYTL4, ERCC1, RCC2, NINJ2, PIN1, CLIC1, THRB, ABCC4, ANKRD55, RPS27A, CFAP68, PGAM1, MED12L, ATP5MC3, LAT, SUMO2, NACA, H3-3B, STXBP6, HDAC2, FBRSL1, H1-2, NCF4, ELF1, SVOPL, FAM53C, NCOA4, RHAG, MAP2K2, SFRP5, SLC38A1, HNRNPC, RPL18A, PLEKHA2, RHOG, RPL35A, KIF2A, HADHA, LARP1, ELMO1, ZNF22, RPS7, ENO1, TIMP3, STXBP2, ZCRB1, TRAPPC6A, COX5A, UBR1, RPL31, LAMTOR1, TLN1, RPL7, AIP, PRF1, NR4A1, COX4I1, ABCC1, UBXN1, NDUFB3, ANP32E, SNRPB, RPL38, WDR1, SRRM1, TMEM14C, BID, POLR1D, HACD1, H2BC5, PPIG, PPIA, C12orf76, HMGB2, ABHD2, FADS1, GAPT, MPP1, PPM1G, TUBA1C, STMP1, EFHC2, CECR2, CAVIN2, PARVB, EIF3K, TFDP2, MYLK3, EIF3H, CAMLG, NDUFC1, GMPR, RPL22L1, UQCRFS1, PTGS1, TM7SF2, H4C3, DTD1, TMEM256, STING1, RPS27, TPM3, ATP5F1C, RPL36, CCDC14, CSMD2, STK26, LIMD2, SLC37A1, ENSA, SPATC1L, STOML2, CXCL2, RAB27B, OAZ1, TMEM164, ATP5F1A, PPP2R5A, CDKN1C, PRPF40A, SNRPG, CYB5R4, NFATC1, UBE2D2, SET, SNRPC, ANGPT1, SEM1, ATP5F1D, HPGDS, RPS15A, SPN, CALM3, RPL5, GDPD1, HNRNPA0, NSUN6, USP48, THOC2, RPL27, DARS1, HAUS1, SCD, RPL21, RPS26, EIF3G, SLFN14, H2AC6, SNAP23, BNIP3L, SYN3, SOCS2, GPR141, TMEM258, PKM, NDUFB9, BEX4, LST1, SERBP1, ZNRF1, PDCD4, LMO4, DOCK11, UBE2S, UBE2M, TOMM22, CCNDBP1, LDHA, RPL14, PSMA4, ABRAXAS1, NEK6, MZT1, RPL27A, SRSF11, KCNN1, APOBEC3G, DCUN1D1, RPL6, ETFA, SRSF9, SNU13, COX7B, LY6E, NFATC3, DIPK2A, FAM162A, MRPL42, TCP1, HSPA9, RPS13, MSI2, CCT3, GYPC, CORO1B, CBX3, CKB, ELL2, JPT1, LYL1, CSNK2A2, HOMER1, ATP5IF1, NPM1, GLOD5, STON2, ELOVL5, TXN, RPL23, EPB41, CCT5, SELENOH, SEMA7A, COPS3, HDC, COL23A1, APBA2, UBE2L6, COL24A1, TNNT1, NLK, ATP5PO, PHACTR4, TSPYL2, ERICH1, ST6GAL1, PSMB4, SPINT2, JUNB, CAAP1, GTPBP8, H2AZ2, ARHGAP15, UBL5, IDH2, MYL4, SRSF3, TFR2, FRRS1, NFE2L3, TRIM24, RPL15, RPL36A, ST13, NMI, CD37, KDM6B, TTLL10, YY1, RPS25, LUC7L3, MOB1A, CCNY, SRSF7, ATP5MJ, PYCR2, DDAH2, DAPK1, CCDC28B, RPS5, HSP90AB1, EPDR1, ASH2L, PRDX6, HIPK2, RPS2, AFF1, PABPC1, TAL1, HSPD1, SMIM1, RPL23A, GMPS, SNRPE, GCSAML, RPL35, TESC, CAPZA2, ATP5MG, ARLN, RCC1, HOXB2, MORF4L1, ICAM4, HMGB1, HBD, PGK1, PAFAH1B3, UROS, STAM, QPRT, APRT, JUND, SLC27A2, CRYGD, AK3, PA2G4, PPIF, DUT, NAA38, FGF11, EIF3L, RBM39, SLC8A3, DNMT3B, RALBP1, HMGA1, RPS14, DNMT3A, RPL12, FAM171A1, YWHAE, PRKCQ
Column: 41592_2024_2172_MOESM3_ESM.xlsx-MEP-genes

Genes (1017): PF4, PCMTD2, H2AC6, SMAD2, CD55, TAB2, UQCRH, YTHDC1, HCN1, WRNIP1, ARHGAP21, ZNF175, PIGC, CCND3, NRGN, PLEK, DIPK2A, ENKUR, RHOC, FURIN, ALOX12, CALCOCO1, KLHDC8B, IRAG1, IL6ST, BET1L, PPP2R5A, TXNIP, FHOD1, STRADB, MFSD2B, ELOVL7, WDR44, RHOF, LPAR5, CXCL6, SAXO6, PHKB, RHD, OPHN1, FBXO7, NMT2, CATSPER1, DDIT3, UROD, OSGEP, GMFG, SLC35D3, NDUFAF6, CD2, TBL1XR1, FOXO1, TLK1, MCTP1, PDE5A, TNRC6B, HMGCL, SUSD1, CLIP2, RIPOR2, DIAPH1, PRKAB2, GCSAML, CD69, ZYX, TIMP3, MAX, ABHD4, OAZ1, TXK, MAN2A1, LAPTM5, ATP6V1E1, ITGB3, C1orf116, TMBIM1, SECISBP2, PPP1R12A, MEIS1, ERN1, ACRBP, TAGLN2, VPS37B, TSPAN14, SIAH2, PLCB4, TNIK, CTSA, CTDSPL, PLAG1, GDPD1, ARL15, EMD, ROCK2, GNAS, RNF167, PLCL2, USP12, EML6, SQSTM1, SRSF5, CIMIP7, RMC1, CNNM2, RBBP6, HBG2, KEL, SERPINE1, MPIG6B, SIAH1, VCL, MAP1A, PPBP, LAGE3, TGFB1, PSME4, ATP5MJ, EFCAB13, KDM3A, FRMD3, TMEM260, NKIRAS1, ST8SIA6, GLRX5, NLK, EGLN3, MTCL1, CLHC1, ELMO1, GSTO1, NCOA4, UBL5, ANKRD55, CTNNBIP1, HEXIM1, SQLE, SF3A2, CD109, MXI1, ARHGAP32, JAK2, H3C10, TIMP1, ESAM, RGCC, EPB41, WIPF1, CDKL1, CHIC2, TXNDC16, CCM2, PRTFDC1, MITF, RAB9A, GATA2, GDF15, FUT8, NSMCE3, WNK1, GAS2L1, LMO2, SLC25A17, MFSD6, TSC22D3, ELAPOR2, STK4, GUCY1B1, BMP2K, ASH2L, PDZK1IP1, EPS15, SLC44A1, OFD1, CAMK1, MYCT1, RASGRP2, MMD, SLC40A1, TMCC2, RAB32, MTSS1, PAQR7, PPP3R1, ABTB1, SYNJ2, GNA13, NXF3, AKAP19, GAD1, LRRC8B, ADD3, ADIPOR1, F2RL3, GNB5, IRX3, ZZEF1, ERI2, MINDY1, PKHD1L1, TSPAN9, KIFAP3, ERV3-1, F11R, NET1, PCMTD1, RAB33A, CREBRF, CARD19, CAP1, ZNF778, APMAP, RSF1, ADCY6, MFNG, CMAS, ABCC3, SWI5, VWA5A, SLC9A9, LZIC, ANXA3, DAAM1, ZSCAN30, STAM, GAB1, ABCA7, FDXR, VASP, MPP1, FAM110A, CASS4, SRP14, LCN2, G3BP2, TBC1D14, MTHFD2L, LAT, PAQR3, PTCRA, CYREN, H4C8, LRRC8D, UIMC1, APOBEC3C, YOD1, EMC3, TMEM41B, ZNF397, HELZ, KCNMB4, ELF1, NDRG2, SLC22A17, TEK, DNM1L, ENDOD1, KIFC3, XPO7, ABCC1, FTH1, RNF213, ZFAND5, AFF1, SERPINE2, YPEL3, TMEM163, PITPNM2, GAB3, ABLIM1, MPL, ZNF521, CLCN3, AK4, ARL6IP5, PELI2, SYN3, SH3BGRL3, PTGIR, SGCZ, RD3L, GRAP2, MYCN, MAP4K5, SPINT2, LYVE1, ITGB1, ACSM1, SLC50A1, CERS2, ASB8, RTN2, TEC, SLFN14, TSPYL2, KCTD20, LIPH, SNAP23, RGS18, ICAM4, CA2, GPSM3, ACTN1, PXMP4, R3HDM4, FKBP8, MBP, ITGA2B, NT5M, TMEM91, VAMP7, CCDC28A, TPI1, STAG2, CNPPD1, CRBN, LAMTOR1, NEXN, GABARAPL2, MISP3, SLBP, MAP1LC3B, ITGB5, TMEM65, CCDC71L, TC2N, MFSD11, WIPI1, TGOLN2, UBALD2, TREML1, DNTTIP1, EIF4E, NT5C3A, KMT2C, OGT, ATP6V0A1, GTF2E1, STXBP3, KCNK17, RGS6, TALDO1, GLOD5, N4BP2L1, CRKL, PDK3, ISCA1, ACYP2, PIM3, MYLK, DGKG, SOD2, PTPN18, OST4, CXCL5, INAFM2, CXCL3, RDH11, SLC25A37, GTF2B, LYPLAL1, KIAA0513, NARF, ARID5B, LAPTM4B, TAOK3, SPECC1, SYTL4, TAF11, TNFRSF14, TERF2IP, ITFG1, SGMS1, FBXL4, SUSD3, GATA1, INPP4B, SRC, F2RL2, PDK1, BEX1, SERINC3, GNG8, RBX1, TTC7B, FRYL, USP9X, STON2, MTPN, STIM1, TSC22D4, THBS1, ZC3H12C, SPP1, MICAL2, SELPLG, HERC2, RBM38, ACSM3, MTURN, RHBDD1, INSIG1, PTH2, DAB2, PCSK6, PRMT2IP, F2R, PDLIM1, RUFY1, P2RX1, PNP, PRKCB, C19orf33, SLC10A3, BMF, KLHL24, RAB11A, AKIRIN2, SLC38A2, USP15, ANKRD9, HIGD1A, KLF9, GLYATL1, SLC39A3, BMP6, JAK1, ACAD8, ABRAXAS1, RAP1A, CLCN4, SAT1, YWHAH, GNAZ, SARAF, FCER1G, EXOC3L2, CLEC1B, HBD, ZFAND6, ICAM2, COL2A1, TENT5C, VPS28, CIRSR, THUMPD1, LEPR, RHAG, IRAK2, LGALSL, LEPROT, LRP12, IRS2, NCOA3, PDGFC, SLC25A45, PIK3IP1, CITED2, B3GNT2, TSPAN32, TP53INP1, MSN, AP2M1, SSBP2, RSBN1, ATP6V1A, MAFG, NBEAL2, TUBA1C, PRKAR2B, KLHL6, HDAC9, INKA1, PLEKHF2, MTSS2, UBASH3B, CORO1C, NAP1L1, KDM5B, DAD1, RASGRP3, ORAI3, FXYD5, GP9, BBC3, RSRP1, FGFR1OP2, UBE2E1, TRIM56, MEF2D, THOC2, PRKCQ, PIM2, PDCD4, HTATIP2, MYZAP, SETX, UBE2H, LIPC, EIF1B, OGA, TMEM64, MARCHF2, MGAT4B, HDAC5, TNFSF9, TRIM58, SERPINB9, ERICH1, GLB1, CTTNBP2, SMIM1, FHL2, AGPAT4, CABLES1, ARLN, STAT3, ARRDC2, CD226, MTFR1L, NAV2, MACIR, PTPRJ, RILP, IRF2, MAST4, ITPR1, KCNN1, DUSP5, TSC22D1, PARVB, GP1BA, YWHAG, ARG2, ABO, PLA2G4C, TANGO2, FBXL20, LMBRD1, SPTLC2, ZFAND2B, WBP2, SACK1D, KIAA0232, CDKN1B, PNKD, CCPG1, UTY, YPEL2, FAM162A, RAMP1, USF2, PET100, MBNL1, PECAM1, P2RY1, ANK1, OTUD5, CERT1, HNRNPK, CR1L, FIP1L1, PPP1R14C, HGD, MIMS2, NAA38, MFSD1, ATOSA, SLC2A3, ZC3HAV1L, KCNK6, LYL1, PBX2, RYR3, DNMT3B, WBP1L, PDE3A, RNF141, SYF2, CDKN2D, PPP1R35, ARHGAP18, MAP4K2, CBX3, LXN, DAPK1, ACVR1, RHOBTB1, TPM3, CTR9, ENG, NPRL3, TUBB1, HPSE, DNAJB6, ORAI2, ARRB1, UBR2, ABHD2, MSI2, DNM3, UBL4A, MICU1, SAMD14, LY6G6F-LY6G6D, BCR, MARCHF6, KCTD10, DCTN2, AGAP1, KDR, ZFP36, TMEM164, TGIF1, PLEKHO1, SLC37A1, CUX1, ST6GAL1, STRN, PIK3CB, FRMD4B, TIPARP, CARMIL1, FADS2, NFE2, PAIP2, RAP2B, H2AJ, INKA2, TSPAN33, HK1, TAL1, ITM2B, IFRD1, DSE, WTAP, FERMT3, NINJ2, CDC42SE1, RCL1, ING4, TRIM13, CLK1, MYO3B, NDUFB4, HEMGN, TNNI3, ASAP2, FOXO3, OPTN, SLC22A23, SRSF4, UBE2C, GGTA1, C12orf76, MAPKAPK2, GPX1, GMPR, EP300, TRAPPC6A, SLC16A5, PCGF5, FGF11, VAMP2, RASA3, NOL4L, FRMD8, SWT1, KRT8, MYO1D, KIF2A, GPATCH2L, CAVIN2, ATP2A3, PEAR1, ATP2C1, SSX2IP, ZNF292, IRAG2, COL24A1, KDM7A, TBXAS1, UBA7, CXCL2, EIF2AK1, GCLM, PBX1, PSTPIP2, TBPL1, VPS25, PANX2, ATP8A1, CBFA2T3, TBXA2R, CTTN, ZMYND8, VAPA, MMRN1, MYL4, CDKN1A, JUP, RIT1, POLR3K, STX7, CD82, RALBP1, ZBTB16, TRAPPC2, H2BC21, MYH9, TMEM50A, CCNDBP1, H1-2, MINDY2, SNAP29, DUSP1, PTPN12, UBR4, CCNY, REEP1, STXBP2, CDC42SE2, USP33, TMEM40, ADAM10, RDX, NPAS3, NMI, MAML3, CAPZB, OSBP2, RGS10, DEPP1, POLR2A, MBTD1, ING5, SLC24A3, PPP1CB, LUC7L3, YPEL5, ARHGEF12, ICAM5, MAPRE2, PBX4, MED12L, HIPK2, GCOM1, HBQ1, CAPN1, DCK, SELP, BAZ2A, BET1, LIMS1, CD9, GP6, NR4A2, PKIG, FAXDC2, PANK2, DIPK1B, INPP5D, GABRE, RNF208, GPX4, SORT1, ANXA7, H2BC5, SPX, NCF4, SMIM5, CFLAR, DGKD, JUND, TMSB4X, MAN2A2, RIPOR3, MPPE1, GLA, PTMA, GRK3, MT-ND6, H2BC11, JMY, AIF1, WDR1, TMEM219, HACD4, AMHR2, ENO2, DAPP1, DPF3, SLC35E1, GSN, SEC14L1, SH3BGRL, BNIP3, RAP1B, H1-0, MARK4, SLC30A5, JSRP1, RAB10, ZNF431, VDAC3, UNC13D, TRIM27, UBE2F, STOM, ZNRF2, PDCD10, EPS15L1, CPOX, IQGAP2, PRUNE1, DMTN, ST3GAL5, TIPE1, STK17A, TMEM41A, ACOXL, MKRN1, CCNG1, CKB, C11orf21, FNBP1L, SMIM12, ID2, KLF3, PPIF, SLC38A6, TMEM140, AFTPH, PPP1R15A, CHMP1B, COMMD7, PSRC1, CMIP, EXOC3L4, XPNPEP1, EHD3, FYB1, QTMAN, FNIP1, HBA1, LY6G6F, BLTP3A, ABCC4, SPPL3, ANGPT1, CD84, TNFAIP8, DOK2, EGF, E2F3, H2BC4, E2F1, LRBA, TOP1, ARHGAP45, KLHL21, SERTAD3, CDIP1, ZNF24, BTK, RNF139, MYL12A, XPR1, SAV1, ADRA2A, BROX, PDGFB, SLC5A3, CNST, MYLK3, AIG1, FBXO32, GALNT10, ARHGAP6, CCL5, UPF2, H2BC15, KCNE3, ETFA, MAVS, FLI1, WWC3, ZGLP1, NPEPPS, SNCA, CRYM, EGFL7, SIAE, WDR26, EFHC2, RMND5A, MYOM1, CAPZA2, BCL2L1, GADD45A, SMIM24, PTGS1, RIOK3, RUSC2, TUBA4A, TSPAN18, PDLIM5, SNRPN, ANKRD33B, LPIN2, SLC8A3, HERC1, HBP1, TESC, NECAB3, GABARAPL1, SDE2, FYN, CASP3, CFAP210, CTSZ, SERPINB1, SERPINB6, MADD, RABEP1, ATOSB, HPCAL1, EFS, RNF24, F13A1, CMTM5, HLA-E, GJA4, SORBS1, PLOD2, RB1CC1, TBC1D15, MRPS6, CPEB4, TRPC6, CTNNAL1, PTGDR, ATP6V0E1, NQO2, DENND4C, DENND4A, PRKCA, HCST, ITGA6, SH3BGRL2, SCPEP1, MAP3K5, MOB1B, UBE2B, WASF1, PLCH1, ABI1, CMTM6, ILRUN, CXCL1, TMEM63A, JUNB, DLK1, SRSF8, TPST2, RAB27B, JARID2, FRRS1, C9orf40, RTN4, HEXIM2, OSTF1, FKBP1B, BNIP3L, DCLRE1A, RAPGEF4, PTP4A2, GFI1B, TLN1, ZER1, PIP4K2A, PROSER2, LTBP1, FOXN2, NR0B1, MFAP3L, PTTG1IP, CD47, KALRN, DNAJC6, NFATC1, BLVRB, TPP2, BNIP2, CTSW, NMRK1, GNG11, ZFPM1, DCUN1D1, STK11, IMMP2L, AMD1, ASAH1, IST1, H3-3A, IGF1R, EEIG2, BPGM, NRDC, UBN2, WIPI2, BIN2, ZNF185, PYCR2, NT5C2, CLIC1, EAPP, FLNA
Column: 41592_2024_2172_MOESM3_ESM.xlsx-MK-genes

Paper: PMC11093744 (part 4 of 7)
